Paper: PMC11715970
Source: Rummagene, which extracts columns of genes from supplementary tables. Genes are given as human symbols even where the study used another organism, and not in the table's order.

Column: 13058_2024_1958_MOESM1_ESM.docx-0-Gene
Genes (8): CTSH, EFNB2, LAMC2, LGALS3BP, MFGE8, SEMA3E, SERPING1, TFPI

Column: 13058_2024_1958_MOESM1_ESM.docx-1-Gene
Genes (28): AGR2, ASPH, CADM4, CD109, CD59, CLEC3A, CP, CRISP3, CTSH, DHX38, EFNB2, GAS6, HTATIP2, IFNL2, IFNL3, LAMC2, LGALS3BP, LOXL2, MFGE8, OAF, PCDHA2, PDGFA, POFUT1, SELL, SEMA3E, SERPING1, STAT1, TFPI

Column: 13058_2024_1958_MOESM2_ESM.xlsx-Upregulated-TURBOID
Genes (173): AARS1, ABCF1, ABRACL, ACOT1, ADAM22, ADAMTS19, ADAMTSL3, ADPGK, AKAP1, ARHGDIA, ASPH, ATXN7L3B, B4GAT1, BCLAF1, BOLA2, BST2, C1R, C1orf52, C4A, CACHD1, CADM4, CAMSAP3, CARMIL1, CCDC124, CCL20, CD109, CD2BP2, CD59, CDNF, CEMIP, CLCC1, CLEC3A, CLEC3B, COL4A5, COPB2, CORO7, CP, CRISP3, CSGALNACT1, CTSH, DDX39B, DGCR2, DNASE2, EFCAB14, EFNB2, EIF3D, EIF3H, ERP44, EXT2, FAM177A1, FAS, FURIN, FZD2, GALNT3, GAS6, GCNT2, GLO1, GNAS, GNS, GOLM1, GPATCH1, GRN, GSPT1, GTF2I, HABP2, HLA-A, HMGB2, HNRNPU, HS6ST2, HTATIP2, IFIT3, IFNL1, IFNL2, IFNL3, IL13RA1, KIF13A, LAMC2, LBR, LCP1, LFNG, LGALS3BP, LIPA, LOXL2, LRP5, LRRC59, LTBP4, MAP7D1, MAT2A, MCCC1, MCFD2, MDK, MED23, MFGE8, MGAT4B, MMP13, NCBP2, NME3, NMT1, NUMA1, OAF, OCIAD1, OLFML3, PACS2, PAICS, PARP1, PC, PCDHA2, PCDHB4, PCDHB5, PCDHGA1, PCDHGC3, PDGFA, PEX19, PGLYRP2, PKM, PLAUR, PLOD2, PMS1, POFUT1, PRKCH, PRSS8, PSMA1, PUF60, QPCT, RAB21, RABL6, RBM17, RCN1, RDX, RFNG, RMDN3, RNMT, RPN1, RTRAF, RUVBL2, SCFD1, SCIN, SEC22B, SELL, SEMA3B, SEMA3E, SEPTIN7, SERPING1, SERPINH1, SHTN1, SIAE, SLK, SNAP29, SPARC, SPESP1, SQSTM1, STAMBPL1, STAT1, SYNRG, TACC1, TBC1D5, TCOF1, TFPI, TM9SF1, TPD52, TPST1, TRAPPC9, TXLNG, TXNDC16, UBA52, UBE2J1, USO1, USP8, WDR20, XIAP, XPC, XRCC5, ZNF638

Column: 13058_2024_1958_MOESM2_ESM.xlsx-Downregulated-TURBOID
Genes (261): AAGAB, ACLY, ACP2, ACTR2, ACVR1B, ADAM10, ADAM17, AGFG1, AHNAK, AIF1L, AIP, ALCAM, AMIGO2, AMOTL1, ANGPTL4, ANO6, APLP2, APP, ARAF, ARF1, ARF6, ARHGAP1, ARHGAP35, ARL6IP5, ARPC2, ASCC3, ATG3, ATP1B1, ATXN10, ATXN2L, BCAM, BCAS1, BIRC6, BMPR2, BPNT2, BSDC1, BZW1, C1orf50, C6orf47, CA12, CACYBP, CADM1, CD151, CD46, CD47, CD9, CDH1, CDH3, CHMP5, CLINT1, CLSTN2, CNOT12, COL12A1, COPZ1, CRABP2, CRIP2, CSDE1, CTNNA1, CTTN, DCTN2, DDX42, DENND4C, DIDO1, EEF1D, EEF2, EHD1, EIF3J, EIF4B, EIF4E, EIF4G1, EMD, EML4, EMP2, ENPP1, ENSA, EPB41L1, EPCAM, EPHA7, EPHB3, EPHB4, EPS15, ERBB3, EZR, FKBP3, FLNA, FREM2, FUS, G3BP1, GAPDH, GBA1, GFRA1, GGA1, GORASP2, HARS1, HDGF, HDLBP, HINT1, HK2, HNRNPF, HSP90AA1, HSPA1B, HSPA8, HSPH1, IGSF3, IGSF8, ILF3, INF2, ITFG1, ITGA2, ITGB1, ITGB5, JAG1, JPT1, KHSRP, KIAA0319L, KITLG, KRT18, LASP1, LIFR, LMAN2, LMCD1, LRATD2, LRBA, LYPD3, LZIC, MAP1B, MAP4, MATN2, MGP, MICA, MTDH, MVB12A, NAP1L4, NECTIN2, NF2, NME2, NRCAM, NUCKS1, NUCLEOLIN, NUDT12, NUDT21, OCLN, OGFOD3, PABPC1, PAF1, PAWR, PCDH1, PCDH7, PCSK6, PDCD5, PDCL, PEA15, PFN1, PGAP6, PIK3C2A, PLEC, PODXL, PPL, PPM1G, PPP1R12A, PPP1R2, PRDX1, PRRC2A, PRTG, PSMD6, PSMG1, PTGFRN, PTPRG, PTPRU, PXDN, RAB3GAP2, RABGAP1, RANBP6, RANGAP1, REEP5, RNF113A, RNF114, RPS2, RPS20, RPS3A, SACK1B, SAFB, SARNP, SCARB1, SCRIB, SCUBE2, SEC16A, SEMA3C, SEMA3F, SEMA4C, SEMA4D, SERBP1, SERINC5, SERPINA3, SF3B1, SH2D4A, SH3GL1, SHANK2, SHISA5, SLC35A4, SLC39A6, SLC3A2, SLC44A1, SLIT2, SMOC2, SNCG, SNRNP200, SNX2, SNX5, SNX6, SPAG9, SPINT1, SPTAN1, ST14, ST8SIA4, STC1, STK26, STMN1, STRN4, SYAP1, SYMPK, SYTL2, TAGLN2, TBC1D23, TBCB, TFF3, TFRC, TGFB1, TGFB3, TLN1, TM9SF2, TMEM132A, TMSB4X, TMX2, TNFRSF1A, TOM1L1, TOMM70, TRIM25, TRIM28, TSPAN4, TWF1, TWF2, TWSG1, TXNDC12, TXNRD1, UBE2V1, UBE2V2, UBL4A, UEVLD, UNC45A, USP7, VAPB, VASN, VCP, VLDLR, VPS37A, WASF2, ZC3H15, ZC3H4, ZG16B, ZRANB2

Column: 13058_2024_1958_MOESM2_ESM.xlsx-Unaltered-TURBOID
Genes (558): A2M, ABI1, ACE, ADAM15, ADAM9, ADAR, ADGRA3, ADGRG1, ADGRG6, ADGRL1, ADIRF, AGA, AGR2, AGRN, AHCY, AHCYL1, AHNAK2, AKAP11, ALYREF, AMBP, ANOS1, ANXA1, ANXA2, API5, APOA1, APOD, ARCN1, ARFGAP2, ARL15, ARPC5, ASAH1, ATAD1, ATF6, ATP6AP1, ATP6AP2, ATP6V1A, ATRN, B2M, B3GAT3, B3GNT2, B4GALT1, B4GALT4, BAG3, BAX, BCAP31, BCHE, BCL2L13, BET1, BMP1, BPNT1, BRCC3, BRIP1, BSG, BTD, BTF3, BTN2A1, BUD13, C1GALT1C1, C1S, C5orf15, CA11, CALR, CALU, CANT1, CANX, CC2D1A, CCDC102A, CCDC43, CCDC6, CCN1, CCT8, CD36, CD44, CD55, CD81, CDC37, CDC37L1, CDH9, CDK11A, CDK5RAP3, CDV3, CELSR2, CEP350, CFB, CFDP1, CFL1, CGREF1, CHAMP1, CHID1, CHMP4B, CHRD, CHST11, CHST12, CHST14, CKAP2L, CLIC1, CLIC4, CLN5, CLSTN1, CLSTN3, CLU, CNPY2, CNPY3, COCH, COL14A1, COL18A1, COL4A6, COL5A1, COL6A1, CORO1C, COX16, CPD, CPE, CR2, CRCP, CRELD1, CRELD2, CRIM1, CRISPLD1, CSRP1, CST3, CTBS, CTSA, CTSB, CTSC, CTSD, CTSL, CTSO, CTSV, CTSZ, CUTA, CWC27, CYB5A, DAG1, DBNL, DDOST, DDR1, DDX46, DDX50, DHX38, DIPK2A, DKC1, DKK1, DNASE1, DNM1L, DPYSL2, DRC5, DSC2, DSG2, DYNC1I2, DYNC1LI1, DYNC1LI2, EDF1, EEF1B2, EFEMP1, EFHD1, EFHD2, EFNA1, EFNA3, EFNA4, EFNA5, EFNB1, EIF3C, EIF4H, EIF5, ELP4, EMC1, ENAH, ENDOD1, ENTPD3, ENTPD6, EPB41L2, EPHA1, EPHA2, EPHA3, EPHA4, EPHB2, ERAP1, ERBB2, ERO1A, ERP29, ERVMER34-1, EXT1, F11R, FAM107B, FAM20B, FAM234A, FAM3C, FASN, FAT1, FGFRL1, FKBP11, FKBP2, FKBP8, FKBP9, FN1, FRAS1, FUT8, FZD6, G6PD, GAA, GAL, GALNT1, GALNT10, GALNT18, GALNT2, GALNT4, GALNT6, GALNT7, GANAB, GCNT1, GDF11, GDF15, GDI2, GFRA3, GGA3, GGH, GLA, GLB1, GLCE, GLG1, GM2A, GNPTG, GOLPH3, GPC1, GPC4, GRSF1, GTF2F2, GXYLT1, HAT1, HDGFL2, HELLS, HEXA, HEXB, HLA-B, HLA-C, HMOX2, HNRNPA1, HNRNPK, HNRNPM, HNRNPUL2, HP1BP3, HS6ST1, HS6ST3, HSP90AB1, HSP90B1, HSPA13, HSPA5, HSPB1, HSPG2, HTRA1, HUWE1, HYOU1, IDH1, IDI1, IDUA, IGBP1, IGF2R, IGFBP2, IGFBP4, IGFBP5, IGFBPL1, IGSF9, IL1RAP, KLC1, KTN1, L1CAM, LAD1, LAMA5, LAMB1, LAMB2, LAMC1, LAMP1, LAMP2, LARP4B, LDHA, LDLR, LDLRAD3, LGMN, LIMCH1, LMAN1, LPP, LRG1, LRP2, LRP6, LRP8, LRPAP1, LRRC15, LRRFIP1, LSG1, LSR, LTBP1, LTBP3, LUZP1, MADD, MAN1A2, MAN1B1, MAN2A1, MAN2B1, MANBA, MANEAL, MANF, MANSC1, MAPT, MARCKSL1, MATN3, MAX, MBTPS1, MECP2, MESD, METRNL, MGAT5, MIA3, MINPP1, MKI67, MMP9, MRC2, MTRR, MYDGF, MYL12A, MYO6, NAAA, NACA, NAGLU, NAP1L1, NBL1, NCAM2, NCOA7, NCR3LG1, NDST1, NECTIN1, NECTIN4, NEK9, NENF, NEO1, NHLRC3, NLGN2, NOMO1, NONO, NOP56, NOTCH1, NOTCH3, NPC2, NPM1, NPNT, NRBF2, NRP1, NUCB1, NUCB2, NUDC, NUDT5, NUP210, OCRL, OPTN, OS9, OSMR, P3H1, P4HB, PAK2, PAM, PCDH9, PCDHA11, PCDHA6, PCDHB16, PCDHB2, PCDHB3, PCDHGB1, PCDHGB5, PCMT1, PCNP, PCOLCE2, PCYOX1, PDAP1, PDGFRL, PDIA3, PDIA4, PDIA6, PDLIM1, PDLIM7, PEX5, PFDN6, PHACTR2, PHF23, PKN1, PLA2G15, PLAA, PLAU, PLD3, PLIN3, PLOD1, PLOD3, PLXNA1, PLXNB1, PLXNB2, PLXND1, POGLUT1, POGLUT3, POP4, PPIB, PPIC, PPM1L, PPT1, PPT2, PRCP, PRDX4, PRKCSH, PROCR, PROS1, PRP4K, PRRC1, PRRT3, PRSS22, PRSS23, PSAP, PSMC3, PSMC5, PSME3, PSME3IP1, PTK7, PTMA, PTMS, PTPN12, PTPRF, PTPRJ, PTPRK, PTPRS, PTTG1IP, PVR, PYCR3, PYM1, QSOX1, QSOX2, RAB3GAP1, RANBP3, RCN2, REPS1, RGMB, RNASET2, RNF149, ROBO1, ROCK1, RPA1, RPL14, RPL24, RRBP1, RTN4, RTN4RL1, RXYLT1, S100A11, SAP30BP, SART1, SCYL1, SDC4, SDF4, SDK1, SEC61B, SEMA4B, SEMA7A, SEPTIN9, SERPINA1, SERPINE1, SERPINI1, SEZ6L2, SF3B2, SF3B3, SFTPD, SIL1, SKP1, SLC38A10, SLC39A10, SLC44A2, SLIT1, SLITRK4, SLITRK6, SMN1, SMPDL3B, SNRPD2, SOD1, SORL1, SORT1, SPINT2, SPOCK1, SPPL2A, SPRING1, STAT3, STC2, STEEP1, STIP1, SUB1, SUCO, SULF2, SYNPO2, TACC2, TACSTD2, TANK, TBC1D22A, TDP2, TES, TEX2, TFF1, TGFB2, THBS1, THRAP3, TIMP1, TIMP2, TJP2, TM9SF4, TMA7, TMED10, TMED4, TMOD3, TMPO, TMSB10, TNK1, TNRC6A, TOMM20, TOR1AIP1, TOR1B, TOR2A, TPST2, TRIM33, TRIR, TSPAN14, TTC1, TTC13, TTN, TTYH3, TUBA1C, TXN, TXNDC5, UBR4, UFL1, UGGT1, ULBP2, UNC13C, USP5, VARS1, VEGFA, VEGFB, VEGFC, VEZT, VGF, WAPL, WWOX, XG, XRCC6, XXYLT1, XYLT2, YAP1, YKT6, YWHAB, ZC3H14, ZC3HAV1, ZFP91, ZFYVE16, ZMAT2, ZNF622, ZYX
